Paper: PMC7795606
Source: Rummagene, which extracts columns of genes from supplementary tables. Genes are given as human symbols even where the study used another organism, and not in the table's order.

Column: ijms-22-00455.nxml--Abbreviation
Caption: range of fucosyltransferases (Fut), of which 13 have been identified in the human genome (**Table 1**)  Known fucosyltransferases in Humans. Adapted from [18,21] and created with GlycoGlyph [22]FUT1FUT2FUT3FUT4FUT5FUT6FUT7FUT8FUT9FUT10FUT11POFUT1/FUT12POFUT2/FUT13
Genes (11): FUT9 FUT4 POFUT4 FUT6 FUT7 POFUT3 FUT5 FUT1 FUT8 FUT2 FUT3
